Paper: PMC4408095 (part 4 of 4)
Source: Rummagene, which extracts columns of genes from supplementary tables. Genes are given as human symbols even where the study used another organism, and not in the table's order.

Column: pone.0123569.s008.xls-BC10_ERR166335-GeneSymbol
Genes (2361): A2ML1 AADACL3 AASDH ABCA10 ABCA12 ABCA5 ABCA6 ABCA9 ABCB1 ABCB4 ABCB5 ABCC1 ABCC11 ABCC2 ABCC3 ABCC6 ABCC8 ABCF3 ABCG2 ABCG5 ABCG8 ABTB2 ACAA1 ACACB ACER1 ACKR2 ACKR3 ACOT11 ACOT4 ACOT6 ACOX2 ACP6 ACRV1 ACSM1 ACTL7A ACTR1B ACTRT3 ADA ADAM15 ADAMTS12 ADAMTS13 ADAMTS14 ADAMTS17 ADAMTS18 ADAMTS6 ADAMTS9 ADAT1 ADCY10 ADD2 ADGRD1 ADGRE1 ADGRE2 ADGRG4 ADGRG7 ADGRL2 ADGRL4 ADH1B ADH1C ADIPOQ ADNP2 ADPGK ADSS2 AGA AGAP1 AGAP6 AGL AGO1 AGPAT3 AHCTF1 AHNAK AHSP AIFM3 AIM2 AKAP1 AKAP11 AKAP12 AKAP13 AKAP3 AKAP4 AKAP7 ALAD ALAS1 ALAS2 ALDH18A1 ALDH3A1 ALDH3B1 ALDH5A1 ALG11 ALKBH1 ALKBH7 ALOXE3 ALPK2 ALS2 AMBRA1 AMER3 AMPD2 AMPD3 AMT AMY2B ANGEL1 ANGPTL5 ANK1 ANK3 ANKAR ANKFN1 ANKLE2 ANKRD11 ANKRD12 ANKRD30A ANKRD30B ANKRD44 ANKRD55 ANKS3 ANLN ANO3 ANO7 ANOS1 ANXA11 AOC2 AP4B1 AP5M1 APAF1 APEX1 APH1B APLF APOB APOBEC1 APOD APOL1 AQP1 AQP8 ARC ARHGAP19 ARHGAP21 ARHGAP25 ARHGAP29 ARHGAP30 ARHGEF10 ARHGEF12 ARHGEF15 ARHGEF17 ARHGEF37 ARHGEF7 ARID4A ARID4B ARID5B ARK2N ARL11 ARL13B ARL2 ARL6IP6 ARMCX5-GPRASP2 ARMH4 ARNT ARRDC4 ARSF ARSH ARSJ ARSL ARVCF ASAP2 ASB15 ASB8 ASPDH ASPHD2 ASPM ATF1 ATF6 ATG2B ATIC ATM ATP10A ATP10D ATP11A ATP11C ATP13A5 ATP2B4 ATP6V0A2 ATP6V1B1 ATP6V1G3 ATP7A ATP7B ATP8A1 ATP8A2 ATP8B4 ATRN ATRX ATXN3 ATXN7L1 AUNIP AVL9 B4GALNT1 B4GALNT3 B4GALT5 B4GALT6 BAAT BANK1 BARD1 BBS10 BCAP29 BCHE BCL6 BCL9 BCO2 BCORL1 BDP1 BEND2 BEST3 BIRC5 BIVM-ERCC5 BLTP3A BLTP3B BMAL2 BMP10 BMP4 BNC2 BOC BPI BPIFB1 BRCA1 BRCA2 BRD2 BRD8 BRME1 BRPF3 BRWD3 BTBD8 BTN1A1 BTN2A1 BTN3A1 BTNL2 BTNL8 BUD13 C11orf42 C12orf43 C12orf57 C12orf60 C17orf67 C1GALT1C1 C1QA C1RL C1orf105 C1orf141 C1orf35 C22orf42 C2CD3 C2orf66 C3AR1 C3orf62 C4orf17 C4orf36 C5AR1 C6orf118 C6orf136 C8A C8B C8orf58 C9orf152 C9orf43 CA4 CABLES1 CACNA1F CACNA1S CACNA2D1 CACNB2 CACNG4 CALHM2 CALHM6 CALR3 CAMK1G CAP2 CAPN2 CAPN7 CAPN9 CAPRIN2 CAPS2 CAPZA3 CARD6 CARF CARMIL3 CASP10 CASP5 CASP7 CASP8 CASP9 CAT CATSPER4 CATSPERB CATSPERD CATSPERE CATSPERT CAVIN2 CBFA2T2 CBFA2T3 CBLL2 CC2D1A CCDC122 CCDC141 CCDC142 CCDC146 CCDC148 CCDC170 CCDC198 CCDC28A CCDC32 CCDC38 CCDC62 CCDC68 CCDC69 CCDC7 CCDC73 CCDC8 CCDC80 CCDC81 CCDC83 CCDC88A CCDC93 CCHCR1 CCKBR CCL17 CCL24 CCNA1 CCNE2 CCP110 CCPG1 CCR5 CCT3 CCT5 CD101 CD163L1 CD180 CD200R1 CD200R1L CD226 CD2BP2 CD4 CD5L CD99L2 CDC20B CDC23 CDC27 CDC40 CDC42BPA CDCP1 CDH16 CDH19 CDH24 CDH26 CDHR1 CDK15 CDK18 CDK5RAP3 CDK6 CDK7 CDKL5 CEACAM5 CELA3B CELSR3 CEP104 CEP128 CEP135 CEP250 CEP41 CEP57 CEP85 CEP89 CERKL CERS3 CETN2 CFAP107 CFAP206 CFAP20DC CFAP221 CFAP251 CFAP276 CFAP46 CFAP47 CFAP57 CFAP65 CFAP74 CFAP77 CFB CFHR2 CFHR5 CFTR CHAT CHD4 CHDH CHLSN CHM CHMP3 CHMP4A CHMP4C CHRDL2 CHRM3 CHRNA3 CHRNB2 CHRNB4 CHST6 CILK1 CIMIP1 CIMIP2A CIP2A CIROZ CIT CITED1 CKAP2L CKM CLCA2 CLCN1 CLCN2 CLCNKA CLDN16 CLEC10A CLEC4C CLGN CLIP1 CLIP4 CLPB CLRN3 CMTM6 CMTM8 CNGA2 CNGA3 CNGA4 CNGB1 CNOT12 CNOT4 CNTN2 CNTRL CNTROB COBLL1 COG5 COL12A1 COL22A1 COL24A1 COL28A1 COL2A1 COL3A1 COL4A2 COL4A6 COL5A1 COLEC12 COMP COQ8B CPA5 CPAP CPB1 CPED1 CPLANE1 CPN1 CPNE1 CPS1 CPSF3 CPXCR1 CPXM1 CPZ CR2 CRACD CROCC CRTC3 CRYBB3 CRYZL1 CSAG1 CSF2RB CSMD2 CT47B1 CTAGE1 CTBP2 CTCFL CTDSP2 CTR9 CTSS CTU2 CUBN CUL3 CUL9 CUTA CUX2 CWH43 CXCR5 CXorf58 CXorf66 CYB5R2 CYLC2 CYLD CYP19A1 CYP27A1 CYP2A6 CYP2A7 CYP2C19 CYP2C9 CYP4A22 CYP4B1 CYP4F2 CYP4F8 CYP7B1 CYP8B1 DAB2 DARS2 DBH DBR1 DCAF4 DCAF8L2 DCDC2 DCPH1 DCSTAMP DCTN1 DDR2 DDX17 DDX18 DDX52 DDX53 DDX59 DDX60 DDX60L DEFA4 DEFB115 DEFB126 DEPDC5 DEPDC7 DEPTOR DFFA DGAT1 DGCR8 DHCR24 DHRS12 DHX30 DHX34 DHX35 DHX57 DHX58 DIP2B DIPK2B DIRAS3 DIS3 DLC1 DLG1 DLG5 DLGAP1 DLGAP5 DLX4 DMD DMWD DNAAF1 DNAAF4 DNAAF5 DNAH2 DNAH3 DNAH5 DNAH7 DNAH8 DNAH9 DNAJB13 DNAJB8 DNAJC10 DNAJC11 DNAJC13 DNAJC17 DNAJC21 DNAJC28 DNASE1 DNMBP DNMT3L DNPEP DOCK11 DOCK8 DPP3 DPYD DPYSL5 DRC4 DRC7 DRC8 DSC2 DSE DSG2 DSG3 DST DSTYK DTNBP1 DUS4L DUSP10 DUSP23 DYNAP DYSF DZIP1 EARS2 ECE1 ECHDC3 ECM1 EDA2R EEA1 EFCAB13 EFCAB6 EGFL6 EHD1 EHMT2 EIF2AK1 EIF3F EIF4B ELAC2 ELAPOR2 ELF2 ELK3 ELMO3 ELMOD3 ELP2 EMP1 ENDOD1 ENGASE ENOSF1 ENPP7 ENSA ENTHD1 ENTPD2 EP300 EPAS1 EPB41L3 EPCIP EPG5 EPHA1 EPHA2 EPHA5 EPHA8 EPHB2 EPPK1 EPX ERAP1 ERBB3 ERCC4 ERICH6 ERN2 ESF1 ESPL1 ETFA ETNK1 EVA1A EVPL EXO5 EXOG EXOSC3 EXPH5 EXTL3 F5 F8 F9 FA2H FAABTP FABP2 FABP6 FAM120C FAM13B FAM161A FAM193A FAM229B FAM3B FAM81B FAM9A FANCA FANCF FANCI FANCL FARSA FASTKD2 FAT2 FAT4 FAXDC2 FBLN1 FBLN7 FBXO22 FBXO3 FBXO30 FBXO34 FBXO47 FBXW12 FBXW8 FBXW9 FCER2 FCGBP FCGR3B FCRL2 FCRL6 FDPS FEM1C FER FER1L6 FERMT1 FFAR2 FGD6 FGG FHOD3 FILIP1 FKBP6 FLG FLG2 FLII FLNA FLNB FMN2 FMR1NB FN1 FN3KRP FNBP4 FOCAD FOS FOXA1 FOXR2 FRG1 FRG2B FRG2C FRMD7 FSIP2 FST FSTL4 FXYD4 FYCO1 FZD2 FZD4 FZD6 GAB3 GAB4 GABRE GABRQ GAD2 GAGE12J GALNT11 GALNT14 GALNT15 GALNT2 GALR2 GANAB GANC GAR1 GBA1 GBGT1 GBP1 GBP3 GBP4 GCAT GCC2 GCKR GCNT4 GDPD4 GEMIN5 GEMIN8 GEN1 GET1 GFER GFM1 GGA3 GGN GGT5 GIMAP1-GIMAP5 GIMAP2 GIT2 GJA8 GJB4 GKN2 GLB1 GLB1L2 GLDC GLOD4 GLP1R GLT6D1 GLT8D2 GM2A GMDS GMPR2 GNB3 GNGT2 GOLGA3 GOLGA4 GOLGB1 GOLIM4 GOLM2 GPA33 GPAM GPATCH2L GPC3 GPC4 GPCPD1 GPHN GPLD1 GPNMB GPR101 GPR151 GPR157 GPR15LG GPR174 GPR179 GPR19 GPR35 GPR50 GPR78 GPRC5C GPRIN2 GPSM2 GPX5 GRHL2 GRHL3 GRIA1 GRID2 GRIK2 GRIK3 GRIN3A GRP GRXCR1 GRXCR2 GSDMB GSDMC GSTM5 GSTZ1 GTF2E2 GTF2H4 GTF2IRD1 GTSF1L GUCY2F GUSB GYG2 GZF1 H1-3 H2BW1 HACL2 HAL HAO2 HAP1 HAUS3 HAUS7 HBP1 HDX HEATR1 HEATR4 HEATR6 HEBP1 HEMK2 HERC2 HHIPL2 HIP1R HIPK1 HIVEP1 HIVEP2 HIVEP3 HLA-A HLA-B HLA-C HLA-DMA HLA-DMB HLA-DOA HLA-DOB HLA-DPA1 HLA-DPB1 HLA-DQA1 HLA-DQB1 HLA-DQB2 HLA-DRB1 HLA-DRB5 HLTF HMCN1 HMGB3 HMMR HNRNPC HNRNPCL2 HPR HPS3 HR HRCT1 HRNR HROB HS1BP3 HS6ST3 HSCB HSD17B14 HSPA4L HSPH1 HTR2C HTR3D HTR3E HTT HUS1 HYDIN IAH1 ICA1L ICAM4 IDI2 IFI16 IFNA14 IFNA16 IFNE IFNGR2 IFNLR1 IFNW1 IFT122 IFT172 IFT74 IFT81 IFTAP IGFBP5 IGFN1 IGSF11 IGSF21 IGSF22 IGSF8 IL10RA IL17F IL1R1 IL1RN IL22RA1 IL2RB IL31RA IL32 IL36A IL36B IL36R IMMP1L IMPG1 INCA1 INCENP INPP1 INPP5B INPP5F INPPL1 INSC INSR INTS14 IP6K3 IPMK IPPK IQCN IQGAP3 IQUB IRAG2 IRAK2 IRAK3 IRS4 ISLR ISX ITGA2 ITGA6 ITGA8 ITGB3 ITGB7 ITIH5 ITIH6 ITLN2 ITPR2 JAML JARID2 JAZF1 JCAD JMJD1C JPT1 KALRN KANK1 KANSL1 KANSL1L KAT6B KATNAL1 KATNIP KBTBD8 KCNG4 KCNH6 KCNJ12 KCTD16 KCTD19 KCTD9 KDM4E KDM6A KEL KHDRBS2 KIAA0319 KIAA1217 KIAA1586 KIAA1614 KIF16B KIF21A KIF21B KIF22 KIF23 KIF2C KIF4B KIF6 KIF9 KIR2DL1 KIR2DL3 KIR2DS4 KIR3DL1 KIR3DL2 KIR3DL3 KIRREL2 KIT KLC1 KLHDC9 KLHL28 KLHL32 KLHL38 KLK3 KLKB1 KMT2C KMT2E KNDC1 KPNB1 KRI1 KRT1 KRT10 KRT24 KRT32 KRT33B KRT37 KRT38 KRT40 KRT5 KRT6A KRT6B KRT74 KRT75 KRT79 KRT81 KRTAP11-1 KRTAP19-6 KRTAP3-3 KRTAP4-4 KRTAP4-5 KRTAP4-8 KRTAP4-9 KRTAP5-7 KRTAP5-9 KRTAP6-1 KRTAP9-8 KYAT1 L1CAM L3HYPDH L3MBTL2 LACTB LAMA1 LAMA2 LAMA3 LAMB1 LAMB2 LANCL3 LARP4B LARP6 LARS1 LCA5L LCE3E LCN12 LCOR LDLRAD2 LEMD1 LETM1 LGALS3 LGMN LGR6 LIF LILRA2 LILRA6 LILRB1 LILRB5 LINS1 LMAN1 LMO7 LMTK2 LNP1 LOC391322 LONP1 LONRF1 LOXL3 LPA LPIN3 LPL LPO LRBA LRCH1 LRGUK LRIG1 LRP1 LRP11 LRP2 LRP4 LRP5 LRP8 LRPAP1 LRRC31 LRRC36 LRRC37A2 LRRC37A3 LRRC37B LRRC40 LRRC41 LRRC8D LRRIQ1 LRRK1 LRRK2 LRRN1 LRTOMT LSS LTA LTBP3 LTN1 LY6G5C LY6G6C LY75-CD302 LYAR LYSMD4 LYST MAB21L3 MACC1 MADD MAGEA1 MAGEA4 MAGEB10 MAGEB16 MAGEB18 MAGEB2 MAGEB3 MAGEC1 MAGEC3 MAGEE2 MAGEF1 MAMLD1 MAN2B2 MAN2C1 MANBA MAP1A MAP1B MAP3K1 MAP4 MAP7D2 MAP7D3 MAPK15 MAPK6 MAPK7 MAPT MARCO MARF1 MARVELD3 MASP1 MAST2 MAVS MBD4 MBD5 MC2R MCC MCM3AP MCMDC2 MCUB MDC1 MDH1 MDN1 MDP1 MEAK7 MECR MED13L MEPCE MEPE METTL16 METTL24 METTL25 METTL26 MFAP1 MFSD6 MGAT4B MGAT4C MGP MIA2 MIA3 MICA MICAL2 MICB MICU2 MIEF1 MIS18BP1 MKI67 MKLN1 MKS1 MKX MLH1 MLKL MMACHC MMP19 MMP8 MNDA MOB3A MOCS1 MOK MORC4 MORN3 MOV10 MOV10L1 MOXD1 MPHOSPH6 MPHOSPH9 MPO MPP3 MRE11 MRGPRD MRGPRX1 MRGPRX3 MRM3 MROH7 MROH9 MRPL1 MRPL28 MRPL30 MRPS14 MRPS6 MS4A14 MS4A15 MS4A5 MS4A6A MSH6 MSR1 MTARC1 MTCH2 MTDH MTFR2 MTHFSD MTMR11 MTMR6 MTMR7 MTRF1L MTRR MUC17 MUC6 MUC7 MX1 MXRA5 MYB MYBBP1A MYBL2 MYCBP2 MYCBPAP MYH1 MYH15 MYH3 MYH4 MYH7B MYO1C MYO1F MYO3A MYO5B MYO9A MYOF MYOM2 MYZAP NAA25 NAALAD2 NAALADL1 NADK NALF2 NANS NAP1L3 NARF NARS2 NAXD NBAS NBEAL1 NBPF1 NBPF3 NDC1 NDRG2 NDUFB6 NDUFS1 NEBL NECAP2 NECTIN1 NECTIN2 NEDD4 NEIL3 NEK5 NEK9 NELL2 NEMP1 NEO1 NES NETO1 NEURL4 NFE2L3 NFKB1 NFKBIZ NGDN NGF NHSL2 NID2 NIN NKTR NLRC5 NLRP1 NLRP12 NLRP2 NLRP3 NLRP4 NLRP7 NLRP9 NMRAL1 NMRK1 NOD2 NOP9 NOTCH4 NPAS4 NPAT NPHP3 NPHS1 NPHS2 NPM2 NPSR1 NPY NPY4R NQO1 NR0B2 NRDE2 NRG1 NRIP1 NRP2 NSRP1 NSUN3 NTHL1 NUCB1 NUDT13 NUMA1 NUMB NUP133 NUP210L NUP62CL NUP88 NWD1 NXF1 NXPE3 OAF OARD1 OBP2A ODAD3 ODF1 ODF2 ODF2L ODF4 OGDH OGG1 OMA1 OPA1 OPHN1 OR10A4 OR10A6 OR10AD1 OR10AG1 OR10C1 OR10G4 OR10G9 OR10H5 OR10J1 OR10J5 OR10K1 OR10T2 OR10X1 OR12D3 OR13C2 OR13C3 OR13C5 OR13C9 OR13H1 OR1I1 OR1J1 OR1K1 OR2AG1 OR2B11 OR2B2 OR2B3 OR2D3 OR2H2 OR2J3 OR2M5 OR2T10 OR2T11 OR2T12 OR2T33 OR2T35 OR2T4 OR2T8 OR3A2 OR4A15 OR4A16 OR4A5 OR4B1 OR4C11 OR4C15 OR4C16 OR4C3 OR4C45 OR4D2 OR4D9 OR4F15 OR4F6 OR4L1 OR4N4 OR4P4 OR4S2 OR51F1 OR51F2 OR51G1 OR51V1 OR52B4 OR52E8 OR52I1 OR52K1 OR52N1 OR52N2 OR56A5 OR5A2 OR5AC2 OR5AR1 OR5AS1 OR5B12 OR5B3 OR5D13 OR5D14 OR5D16 OR5D18 OR5F1 OR5H2 OR5H6 OR5I1 OR5J2 OR5K4 OR5L2 OR5M3 OR5M9 OR5P2 OR5T2 OR5W2 OR6A2 OR6C3 OR6C76 OR6K2 OR6M1 OR6P1 OR6S1 OR6T1 OR7C1 OR7E24 OR8H1 OR8H2 OR8H3 OR8I2 OR8J1 OR8K1 OR8K5 OR8U1 OR8U3 OR8U8 OR9A2 OR9A4 OR9G1 OR9K2 ORC1 ORMDL1 OSBPL8 OSTF1 OTC OTOA OTULINL OVGP1 OXSR1 P2RX3 P2RX5 P2RY2 P3H1 PABIR3 PABPC3 PACC1 PADI3 PAFAH2 PAGE1 PAGE2 PAK5 PALB2 PALLD PAM PAPLN PAPOLG PAPPA PAPPA2 PAPSS2 PARP1 PASD1 PCDH11X PCDH18 PCDHA1 PCDHB1 PCDHB13 PCDHB2 PCDHB7 PCDHB9 PCK1 PCMT1 PCMTD1 PCNT PDE11A PDE3A PDE6A PDE6C PDE8A PDGFRB PDGFRL PDHX PDIA2 PDLIM5 PDP2 PDZD2 PEBP4 PER1 PES1 PEX1 PEX13 PFAS PGAM2 PGBD1 PGCKA1 PGLYRP3 PGM2 PGM2L1 PHACTR3 PHC2 PHF2 PHF3 PHKA2 PHKB PHLPP2 PHYKPL PIBF1 PIGP PIGZ PIH1D2 PIK3AP1 PIN4 PJA1 PKD1L1 PKD1L2 PKD2 PKD2L1 PKDREJ PKHD1 PKP1 PKP4 PLA2G4C PLA2G4D PLA2G4F PLB1 PLCB3 PLCB4 PLCL2 PLCZ1 PLEK PLEKHG1 PLEKHG4 PLEKHG7 PLEKHM3 PLG PLGRKT PLSCR1 PLVAP PLXDC1 PLXNA1 PLXNA4 PLXNC1 PMS1 PMS2 PNCK PNLIPRP1 PNPLA1 PNPLA3 PODXL POF1B POFUT1 POLG POLR1A POLR3B POLR3E POMT1 POSTN POTEA POTEC POTED POTEF POU2F3 POU3F4 PPA2 PPARA PPID PPIP5K2 PPL PPM1K PPOX PPP1R15B PPP1R18 PPP1R1B PPP1R9A PPP2R3A PPP4R1 PPP4R3B PRAF2 PRAME PRAMEF1 PRAMEF11 PRAMEF12 PRAMEF2 PRAMEF22 PRB1 PRB2 PRCP PRDM15 PRDM2 PREX1 PRG4 PRICKLE4 PRKAG1 PRKCA PRKCSH PRKD1 PRKD3 PRKG1 PRKN PRKRA PRKX PRLR PROM2 PROZ PRPS1L1 PRR30 PRRG4 PRSS1 PRSS3 PRSS57 PRTG PRXL2A PSD3 PSD4 PSEN1 PSG1 PSG2 PSG7 PSMB11 PSMB9 PSMD5 PSORS1C1 PSPH PTCD1 PTCD2 PTGFR PTGS1 PTGS2 PTPDC1 PTPN14 PTPRN2 PTPRU PUS7L PVR PXK PYGL PYHIN1 QKI QPCT QRFPR QRICH1 QRICH2 R3HCC1L RAB11FIP1 RAB33B RAB40A RAD17 RAD51C RAD54B RAG1 RAG2 RAI2 RANBP2 RANBP3 RASA3 RASGRF1 RASSF6 RBM12B RBM19 RBM43 RBMX RDH8 REDIC1 RELN REM1 RENBP REST RETNLB REXO4 RGPD3 RHBG RHOB RHOBTB2 RHOBTB3 RIBC2 RIC3 RIGI RIN1 RIN3 RIOK2 RIPOR1 RLN3 RMC1 RNASE11 RNASEH2C RNF111 RNF135 RNF150 RNF152 RNF207 RNF213 RNF6 RNLS RP1L1 RP9 RPA1 RPAP1 RPF1 RPL10 RPL7A RPN2 RPP38 RPS20 RPTN RRBP1 RRH RRM2 RRP15 RSAD1 RSPH1 RSRC2 RSRP1 RTBDN RTCA RTEL1 RTL3 RTL4 RTL8A RTP4 RTTN RUBCN RYR1 S1PR2 S1PR3 SACM1L SACS SAGE1 SAMD9 SATL1 SAXO6 SBDS SBSN SCAF11 SCAF4 SCEL SCFD1 SCFD2 SCG2 SCG3 SCMH1 SCML1 SCN3A SCN3B SCO1 SCRIB SCRN3 SCTR SCUBE2 SDCCAG8 SDK1 SEC22A SEC31A SEC61A2 SEL1L2 SELE SELP SEMA3D SEMA4A SEMA4D SEMA4F SEMA5B SEMG2 SENP5 SENP8 SEPSECS SEPTIN10 SERINC1 SERPINA7 SERTAD2 SETBP1 SETD1A SETD2 SETDB1 SEZ6L SF3A3 SF3B3 SFMBT2 SFTPA2 SFTPD SFXN1 SGIP1 SGK2 SH3BP5 SH3TC1 SH3TC2 SHANK2 SHARPIN SHC4 SHISAL1 SHROOM2 SHROOM3 SHROOM4 SIGLEC11 SIGLEC12 SIGLEC6 SIPA1L1 SIRPA SIRPB1 SIRPB2 SIRT3 SKA3 SKAP2 SKIC2 SLAMF1 SLAMF8 SLC10A6 SLC11A2 SLC12A3 SLC13A4 SLC14A2 SLC16A14 SLC1A5 SLC1A7 SLC22A1 SLC22A14 SLC22A2 SLC25A10 SLC25A23 SLC25A24 SLC25A27 SLC25A32 SLC25A4 SLC25A43 SLC25A47 SLC25A5 SLC26A2 SLC26A3 SLC26A4 SLC26A9 SLC2A2 SLC35A5 SLC35E3 SLC37A1 SLC38A10 SLC39A1 SLC39A12 SLC39A7 SLC39A8 SLC41A3 SLC45A1 SLC4A3 SLC4A5 SLC5A1 SLC60A1 SLC60A2 SLC6A13 SLC6A20 SLC7A11 SLC7A13 SLC7A2 SLC7A3 SLC7A7 SLC7A8 SLCO1A2 SLCO1B1 SLCO4C1 SLF2 SLFN11 SLIT2 SLIT3 SLITRK3 SLK SLX4IP SMG6 SMIM43 SMPD3 SMPDL3A SMTNL2 SNCAIP SNRK SNRNP200 SNRNP35 SNTB1 SNX19 SNX30 SOFU1 SON SORBS1 SORBS2 SORCS3 SP100 SP110 SPANXN3 SPATA31A6 SPATA31C1 SPATA31G1 SPATA4 SPATA6 SPATA9 SPATS2 SPDYE1 SPDYE4 SPECC1 SPEF2 SPEM2 SPEN SPG7 SPIB SPICE1 SPINK5 SPINT2 SPMAP2 SPMIP4 SPOCD1 SPOUT1 SPPL3 SPRING1 SPTA1 SPTB SPTBN2 SPZ1 SRBD1 SRCAP SRD5A3 SRF SRGAP1 SRPX SSX5 ST13 ST14 ST6GAL2 ST7L STAMBPL1 STARD6 STARD8 STING1 STK26 STOM STON1-GTF2A1L STT3B STX18 SULT1C4 SUPT3H SUPT6H SV2B SYCP1 SYCP2L SYNE1 SYNE2 SYNE3 SYNGAP1 SYT17 SYTL2 SYTL4 SYTL5 TAB3 TAF1B TAF4B TAF6L TAF7L TANC1 TAP1 TARBP1 TARS1 TAS2R19 TAS2R43 TAS2R9 TAT TBC1D1 TBC1D22A TBC1D25 TBC1D26 TBC1D4 TBPL2 TBX22 TBXAS1 TC2N TCEAL2 TCF12 TCF19 TCF7 TCN1 TCN2 TCOF1 TCP11L1 TCTN1 TDG TDRKH TEAD4 TEK TEKT1 TEKT5 TENT5B TENT5C TENT5D TEX13B TEX15 TEX29 TEX44 TEX55 TFAP2E TFDP3 TG TGM5 TGM7 THBS1 THBS3 THEM4 THNSL2 THOC6 THSD4 TIE1 TIGD4 TIGD6 TIMELESS TIMM44 TJP1 TJP2 TKFC TLCD3A TLN1 TLN2 TLR10 TLR5 TLR7 TLR8 TM4SF20 TM6SF1 TM9SF1 TMC2 TMC5 TMC8 TMCC1 TMCO2 TMEM106C TMEM108 TMEM123 TMEM132B TMEM132D TMEM132E TMEM141 TMEM144 TMEM156 TMEM176B TMEM187 TMEM225 TMEM234 TMEM255B TMEM266 TMEM273 TMEM50A TMEM51 TMEM59 TMEM70 TMIGD2 TMOD1 TMPO TMPRSS2 TMPRSS9 TNC TNFAIP6 TNFRSF11B TNFRSF14 TNFRSF19 TNFRSF8 TNFSF8 TNIP3 TNN TNNT3 TNRC6A TNS2 TNS3 TONSL TOP1MT TOR2A TP53BP2 TP53RK TPGS2 TPMT TPTE TRAFD1 TRAIP TRAP1 TRAPPC10 TRAPPC11 TRAPPC12 TRAPPC4 TRARG1 TRERF1 TRIM10 TRIM15 TRIM24 TRIM25 TRIM4 TRIM48 TRIM5 TRIM59 TRIML1 TRIO TRIOBP TRIP4 TRPA1 TRPM1 TRPM2 TRPM3 TRPM4 TSBP1 TSC22D3 TSEN34 TSEN54 TSHR TSLIG2 TSPAN6 TSPEAR TSPOAP1 TSPYL2 TTC12 TTC13 TTC21A TTC23 TTC27 TTC3 TTC7A TTF2 TTI1 TTL TTLL1 TTLL5 TTLL7 TTN TUBA3C TUBB8 TUFT1 TULP4 TUSC3 TXK TXLNG TXNDC2 TXNL1 TYW1B UACA UBA1 UBE2E1 UBE2NL UBE2O UBE3B UBIAD1 UBOX5 UBR1 UBR2 UBR4 UGT1A8 UGT2B10 UGT2B15 UGT8 UIMC1 ULK4 UMODL1 UQCR10 URB2 UROC1 USH1C USH2A USHBP1 USP17L2 USP2 USP21 USP26 USP29 USP34 USP38 USP47 USP53 USP6 USP8 USPL1 UTP14A UTP15 UTP20 UTRN VAMP4 VAPA VBP1 VCAN VCF2 VCX2 VILL VNN1 VNN2 VPREB1 VPS13B VPS13D VPS33B VPS37C VPS41 VSIG2 VSIG8 VTA1 VWA3B VWA7 VWA8 VWC2 VWF WDR13 WDR24 WDR36 WDR38 WDR44 WDR46 WDR93 WNK4 WNT10B WNT16 WRAP53 WRN WRNIP1 WSCD1 WWC3 WWOX WWTR1 XDH XIAP XKR3 XKR9 XPO4 XRCC2 XRCC4 XRN1 XYLT1 YTHDC2 YY1AP1 ZBP1 ZBTB39 ZBTB45 ZBTB49 ZC3H11D ZC3H13 ZC3H15 ZC3H3 ZDHHC14 ZDHHC3 ZDHHC6 ZFAT ZFHX3 ZFP57 ZFP69B ZFR ZFYVE26 ZFYVE27 ZG16B ZGRF1 ZHX2 ZMAT1 ZMYM4 ZMYM5 ZMYND12 ZMYND19 ZNF100 ZNF107 ZNF124 ZNF142 ZNF154 ZNF157 ZNF160 ZNF169 ZNF189 ZNF195 ZNF202 ZNF207 ZNF208 ZNF217 ZNF22 ZNF221 ZNF224 ZNF23 ZNF233 ZNF234 ZNF236 ZNF25 ZNF267 ZNF277 ZNF280D ZNF302 ZNF324B ZNF335 ZNF33A ZNF345 ZNF354A ZNF358 ZNF394 ZNF398 ZNF419 ZNF425 ZNF429 ZNF433 ZNF442 ZNF443 ZNF468 ZNF474 ZNF479 ZNF480 ZNF483 ZNF491 ZNF493 ZNF500 ZNF501 ZNF514 ZNF527 ZNF536 ZNF547 ZNF554 ZNF585A ZNF587 ZNF595 ZNF613 ZNF620 ZNF626 ZNF638 ZNF646 ZNF676 ZNF7 ZNF70 ZNF700 ZNF717 ZNF718 ZNF721 ZNF735 ZNF761 ZNF780A ZNF790 ZNF800 ZNF804A ZNF804B ZNF823 ZNF827 ZNF846 ZNF878 ZNF880 ZNF91 ZNF93 ZNHIT6 ZNRF3 ZNRF4 ZSCAN12 ZSCAN25 ZSCAN26 ZSCAN29 ZWILCH ZYX ZZEF1

Column: pone.0123569.s008.xls-BC11_ERR166336-GeneSymbol
Genes (1942): A2ML1 AADACL3 AARS1 AASDH ABCA10 ABCA2 ABCA4 ABCA5 ABCA9 ABCB1 ABCB4 ABCB5 ABCB6 ABCC1 ABCC11 ABCC12 ABCC5 ABCC6 ABCC8 ABCF3 ABCG5 ABCG8 ABHD10 ABHD14A ABLIM3 ABRAXAS1 ABTB3 ACACB ACADSB ACBD5 ACHE ACKR5 ACOT12 ACOXL ACSF3 ACSM2B ACSM5 ACTR1B ACTR5 ACTRT3 ACVR1B ADAM15 ADAM20 ADAM28 ADAMTS12 ADAMTS13 ADAMTS14 ADAMTS16 ADAMTS9 ADCY9 ADGRE1 ADGRG1 ADGRG4 ADGRL2 ADH1C ADPGK ADPRS AFDN AFF4 AFMID AGBL5 AGK AGL AGO1 AGXT2 AHCTF1 AHNAK AIF1 AIFM3 AIM2 AIPL1 AK2 AK9 AKAP12 AKAP4 AKAP6 AKR1A1 AKR1E2 ALDH18A1 ALDH5A1 ALG6 ALK ALKBH8 ALMS1 ALOX15B ALPK1 ALPK2 AMER3 AMPD1 AMT ANGPTL6 ANK1 ANK2 ANKEF1 ANKFN1 ANKRD10 ANKRD11 ANKRD12 ANKRD13A ANKRD27 ANKRD30A ANKRD30B ANKRD33 ANKRD40 ANKRD44 ANKRD45 ANKRD49 ANKRD55 ANOS1 ANPEP ANXA11 ANXA3 AOAH AOPEP AP1G1 APAF1 APC APMAP APOB APOL1 AQP1 AQP8 ARAP2 ARAP3 ARFGEF1 ARHGAP19 ARHGAP21 ARHGAP29 ARHGAP30 ARHGEF10L ARHGEF12 ARHGEF15 ARHGEF17 ARHGEF3 ARID4A ARID4B ARIH2 ARL6IP4 ARMC3 ARMCX6 ARNT2 ARPP21 ARSD ARSF ARSI ARSL AS3MT ASB1 ASB11 ASB8 ASTN1 ATF6 ATG12 ATG2B ATM ATP11A ATP11C ATP12A ATP13A4 ATP13A5 ATP1A4 ATP6AP2 ATP6V1B1 ATP7A ATP8A1 ATP8A2 ATPSCKMT ATR ATRN ATRX ATXN3 ATXN7 AVEN AXDND1 B3GALNT2 B4GALNT2 B4GALT5 BAAT BAMBI BANK1 BAZ1B BBS10 BBX BCAP29 BCL2L11 BCL9 BCO2 BCORL1 BDP1 BEND2 BEND6 BEST3 BHMT BIRC2 BIVM-ERCC5 BLTP1 BLTP3A BLTP3B BMAL2 BMPER BMX BNC2 BNIPL BRCA1 BRD2 BRIP1 BRPF3 BRS3 BRWD3 BTBD7 BTBD8 BTD BTN1A1 BTN2A2 BTN3A1 BTNL8 BTNL9 BTRC C12orf60 C1GALT1C1 C1QTNF7 C1orf105 C1orf141 C1orf35 C2 C2CD3 C4orf17 C5 C5AR1 C6orf118 C6orf58 C7orf33 C8orf58 C9orf152 C9orf43 CA9 CABCOCO1 CABIN1 CACNB2 CACNG6 CALHM6 CAND1 CAPRIN2 CARD8 CARF CASP10 CASP4 CASP5 CASP7 CASP8 CATSPER1 CATSPER4 CC2D2B CCDC125 CCDC138 CCDC141 CCDC152 CCDC170 CCDC28A CCDC32 CCDC47 CCDC50 CCDC63 CCDC68 CCDC7 CCDC81 CCDC87 CCDC93 CCHCR1 CCIN CCL24 CCN4 CCNA1 CCPG1 CCRL2 CCT5 CCT6B CD101 CD109 CD163 CD180 CD200R1L CD226 CD300LG CD302 CD36 CD44 CD5L CD6 CDC27 CDCA8 CDCP1 CDH19 CDH8 CDK15 CDK5RAP3 CDK7 CDKL1 CDKL5 CDNF CDPF1 CDS1 CDS2 CEACAM3 CEMIP CEMIP2 CENPF CENPK CENPN CENPT CEP104 CEP192 CEP250 CEP57 CEP63 CEP85L CEP89 CEPT1 CERKL CES1 CETN2 CFAP157 CFAP251 CFAP276 CFAP43 CFAP44 CFAP46 CFAP53 CFAP57 CFAP58 CFAP61 CFAP74 CFB CFHR2 CFTR CHD1L CHD6 CHL1 CHM CHRDL2 CHRNA3 CHRNB2 CHRNB4 CHST9 CHSY1 CIAPIN1 CIDEA CIDEC CIMIP1 CIPC CIT CITED1 CKAP2L CLCN4 CLDN16 CLEC10A CLEC1A CLEC4A CLEC4C CLGN CLIP1 CLNS1A CLPSL1 CLXN CNDP1 CNGA2 CNGB3 CNTN3 CNTROB COG6 COIL COL11A1 COL12A1 COL14A1 COL28A1 COL2A1 COL4A6 COL5A1 COL6A3 COL7A1 COPG1 COPS7A CPAP CPB1 CPED1 CPLANE1 CPS1 CPVL CPXCR1 CRACD CREB3L3 CRHR2 CRK CROCC CRTC3 CRYBG3 CRYZL1 CSAG1 CSDE1 CSF1R CSGALNACT1 CSMD2 CSMD3 CST9 CTAGE1 CTBP2 CTDSP2 CTNNB1 CTSH CTSS CTU2 CUBN CUX2 CXorf58 CYBB CYLC2 CYLD CYP17A1 CYP1A1 CYP27A1 CYP2A7 CYP2C18 CYP2C19 CYP2C8 CYP2C9 CYP39A1 CYP3A43 CYP4B1 CYP4V2 CYSLTR2 DAGLA DAP3 DBH DBR1 DCAF8L2 DCC DCHS2 DCSTAMP DCTN4 DDI2 DDOST DDR2 DDX18 DDX19A DDX21 DDX24 DDX42 DDX53 DDX54 DDX60L DEFB115 DEFB126 DENND1B DENND2C DEPDC5 DGAT1 DGKD DHRS1 DHX35 DIP2B DIPK2B DIS3 DIS3L DISP2 DLEC1 DMAC2 DMD DMWD DMXL2 DNAAF4 DNAAF5 DNAH10 DNAH2 DNAH3 DNAH5 DNAH7 DNAH8 DNAJB13 DNAJC21 DNASE1 DNMT3B DOCK11 DOCK8 DOK1 DOLPP1 DOP1A DPP10 DPY19L4 DRC2 DRP2 DSC1 DSC2 DSE DSG2 DSG4 DSTYK DUOX2 DUS4L DUSP1 DUSP10 DUSP23 DYRK2 DYSF EDA2R EDARADD EDNRA EDRF1 EEA1 EFCAB13 EFCAB6 EFHC1 EGFLAM EHD1 EIF2AK1 EIF2B3 EIF2S1 EIF4G3 ELAC2 ELMOD3 ELOVL4 ELP1 ELP3 ELSPBP1 EMILIN1 EMP1 ENDOD1 ENOX1 ENPP2 ENPP5 EOMES EP400 EPB41L4A EPB41L4B EPCIP EPG5 EPHB6 EPPK1 EPS15 EPX ERBIN ERC1 ERICH1 ERICH3 ERICH6 ERMAP ESAM ESCO1 ESCO2 ESPNL ETAA1 ETNK1 EXO5 EXOC2 EXPH5 EXT2 F5 F8 F9 FA2H FAAH2 FABP2 FAM131A FAM135B FAM151B FAM161A FAM181A FAM209A FAM3B FAM47C FANCG FANCI FANCM FANK1 FARP1 FARS2 FAT4 FAXDC2 FBN1 FBXO34 FBXO39 FBXO42 FBXO5 FCAMR FCER1A FCN1 FCRL5 FCSK FERMT1 FGGY FHL5 FHOD1 FILIP1 FKBP5 FKTN FLG FLNB FMN2 FMR1NB FNDC11 FOCAD FOXA1 FOXR2 FPGT-TNNI3K FREM2 FRG2C FRK FRMD7 FRMPD4 FSIP2 FSTL5 FUT2 FUT5 G6PC2 GAA GABRA6 GABRE GABRQ GALC GALNT1 GALNT11 GALNT12 GALNT17 GALNT2 GANAB GANC GAREM1 GARIN1B GARRE1 GART GAS2L2 GATB GBF1 GBP4 GBP5 GBP6 GCC1 GCNA GEN1 GFM1 GFRA1 GFRAL GIMAP1-GIMAP5 GJB2 GJB4 GLB1 GLE1 GLI2 GLI3 GLIS3 GLMN GLT6D1 GLUD2 GM2A GNB3 GNL3 GOLGA5 GOLIM4 GPAM GPATCH8 GPC4 GPHN GPI GPNMB GPR101 GPR141 GPR142 GPR151 GPR174 GPR179 GPR35 GPR50 GPR83 GPRC5C GPRC5D GPRIN1 GPRIN2 GPSM2 GPX6 GRAMD2A GRB14 GRID2 GRIK2 GRIN2A GRK4 GRK7 GRM2 GSDMC GSTM3 GSTM5 GSTO1 GTF3C6 GTPBP1 GTSE1 GTSF1L GUCY1A2 GUCY2D GUCY2F GYS2 GZF1 GZMK H1-3 HACE1 HAUS3 HDC HEATR1 HEATR4 HECTD3 HECW1 HELB HEMK2 HENMT1 HERC2 HERC5 HIPK1 HIVEP1 HIVEP3 HJURP HK3 HLA-A HLA-B HLA-C HLA-DPB1 HLA-DQA1 HLA-DQA2 HLA-DQB1 HLA-DQB2 HLA-DRB1 HLA-DRB5 HLA-E HLTF HMCN1 HMGXB4 HMMR HNRNPA1L2 HNRNPA2B1 HNRNPCL2 HNRNPF HOXA10 HPS4 HPS5 HRNR HSCB HSD17B2 HSD17B3 HSF2 HSF5 HSPA4 HSPA4L HSPBAP1 HTR3B HTR3D HTT HUWE1 HYAL1 HYDIN HYKK IDI2 IFNA16 IFT122 IFT140 IFT172 IFT70A IGF2R IGFN1 IGHMBP2 IGSF1 IGSF10 IGSF11 IGSF22 IL13RA2 IL15RA IL17F IL1A IL6ST IMMP1L IMPG1 INCA1 INPP1 INPP5K INSC INTS5 IPO9 IQCC IQCF2 IQCH IQGAP3 IRAG2 IRAK4 IREB2 IRS4 ISX ITGA2 ITGA8 ITGA9 ITGAL ITGB6 ITIH5 ITIH6 ITLN2 ITPR2 ITPRID2 JADE1 JADE2 JAK2 JAML JMJD1C KANK1 KANSL1 KATNIP KCNAB1 KCNJ12 KCNK18 KCTD19 KDM4C KDM5A KDM6A KEL KIAA1143 KIAA1586 KIDINS220 KIF14 KIF27 KIF9 KIR2DL1 KIR2DL3 KIR2DS4 KIR3DL1 KIR3DL2 KIR3DL3 KIT KLF9 KLHDC4 KLHL1 KLHL38 KLKB1 KMO KMT2C KNG1 KNL1 KNSTRN KRT10 KRT24 KRT32 KRT37 KRT39 KRT40 KRT5 KRT6B KRT74 KRT85 KRTAP1-5 KRTAP19-6 KRTAP3-1 KRTAP4-2 KRTAP4-9 KRTAP5-10 KRTAP5-7 KRTAP5-9 KRTAP9-8 KYNU L3HYPDH L3MBTL3 LACTB LAIR2 LAMA1 LAMA2 LAMA3 LAMA4 LAMB3 LAMC2 LARP4B LARS2 LAT2 LAX1 LBP LCA5L LCE1E LCOR LECT2 LGALS12 LGALS3 LGR4 LIFR LILRA6 LILRB3 LIPG LNP1 LNX2 LPA LPIN3 LPP LRIT1 LRIT3 LRP1B LRP2 LRP4 LRP6 LRP8 LRRC15 LRRC37A2 LRRC40 LRRFIP2 LRRIQ1 LRRK1 LRRN1 LSG1 LTBP3 LTN1 LY6G5C LY6G6C LYLDT1 LYPD4 LYST MACC1 MACF1 MAEL MAGEA1 MAGEA4 MAGEB10 MAGEB16 MAGEB18 MAGEB2 MAGEB3 MAGEC1 MAGI1 MAMLD1 MAN2A2 MAN2B2 MAP1A MAP1B MAP3K1 MAP4 MAP4K3 MAP6 MAP7 MAP7D3 MAP9 MAPK6 MAPKAP1 MARCO MARF1 MAS1 MATCAP2 MBD4 MBOAT2 MC2R MC4R MCM3AP MDC1 MDN1 ME1 MED14 MEFV MEPE MET METTL24 MGAT4A MIA3 MICA MICAL2 MICB MICU2 MIMS1 MINAR1 MINDY3 MIS18BP1 MKI67 MKLN1 MKS1 MKX MMP1 MMP2 MMP26 MNDA MOAP1 MOCS1 MOCS3 MOK MOXD1 MPND MPP3 MRE11 MRGPRX1 MRPL1 MRPL16 MRPL3 MRPL4 MRPL43 MRPS27 MRPS9 MS4A14 MS4A6A MSH5 MT1B MTARC1 MTCH2 MTF1 MTHFD1L MTHFD2 MTHFSD MTMR3 MTMR6 MTMR7 MTNR1A MTR MTTP MTUS1 MUC1 MUC17 MUCL3 MXRA5 MYCBP2 MYCBPAP MYCL MYH1 MYH2 MYH3 MYH4 MYL10 MYO16 MYO1E MYO5B MYO6 MYO9A MYOF MYOM2 NAA25 NALF2 NAP1L3 NARF NAT10 NBPF1 NCOA1 NCOA3 NCR3 NDUFAF4 NDUFS1 NEBL NEDD1 NEDD4 NEFH NEK11 NEK4 NELFCD NELL1 NFAT5 NFATC3 NFIL3 NFKB1 NID2 NIN NINL NLRC5 NLRP3 NLRP4 NLRP7 NLRP8 NME8 NMT2 NNT NOAZFP NOC3L NOL6 NOTCH4 NOX1 NOXRED1 NPC1 NPHS1 NPNT NPR1 NPSR1 NPY4R NQO1 NR0B2 NRAP NRDE2 NRIP1 NRP1 NSD1 NSD3 NSMAF NTRK1 NUDT15 NUDT2 NUP153 NUP205 NUP210L NUP214 NUP62CL NUP98 NUTM1 ODF2 ODF2L OFD1 OLFML1 OOSP2 OPALIN OPHN1 OR10A6 OR10AD1 OR10AG1 OR10C1 OR10G4 OR10H5 OR10J5 OR10S1 OR10T2 OR13C3 OR13G1 OR13H1 OR1F1 OR1N2 OR2AG1 OR2B11 OR2C1 OR2F2 OR2H2 OR2M7 OR2T1 OR2T12 OR2T33 OR2T35 OR2T4 OR2T8 OR2Y1 OR3A2 OR4A15 OR4A16 OR4A5 OR4B1 OR4C11 OR4C15 OR4C16 OR4C3 OR4D6 OR4F15 OR4L1 OR4N2 OR4P4 OR4S2 OR51A2 OR51A4 OR51E2 OR51F1 OR51V1 OR52A1 OR52B4 OR52I1 OR52I2 OR52R1 OR56A5 OR56B1 OR5AC2 OR5AS1 OR5B12 OR5D13 OR5D14 OR5D16 OR5D18 OR5F1 OR5H2 OR5H6 OR5I1 OR5J2 OR5K4 OR5M3 OR5M9 OR5P2 OR5P3 OR5T2 OR5T3 OR5W2 OR6C75 OR6C76 OR6M1 OR7C1 OR8B12 OR8B2 OR8B4 OR8B8 OR8H1 OR8H2 OR8H3 OR8I2 OR8J1 OR8K1 OR8K5 OR8U3 OR8U8 OR9A2 OR9A4 OR9G1 OR9K2 OR9Q1 ORC2 ORC4 OSBPL1A OSBPL3 OSBPL8 OTC OTOP3 OVGP1 OXGR1 P2RX5 PABIR3 PABPC3 PACS1 PACSIN1 PADI4 PAGE2 PAGE5 PAIP2 PAK6 PALLD PALMD PAPOLG PAPPA2 PARD3B PARD6A PARP12 PARP4 PASD1 PATJ PBLD PCDH8 PCDHB1 PCDHB10 PCDHB16 PCDHB2 PCDHB5 PCDHB6 PCDHB9 PCMT1 PCNT PCYOX1 PDCD7 PDE11A PDE8A PDGFRB PDHX PDILT PDK4 PDLIM5 PDP2 PDS5B PDZD2 PEBP4 PELI2 PEX1 PEX12 PEX13 PEX5L PFAS PFKFB2 PGM2 PGP PHF3 PHF8 PHIP PHLDB2 PHLPP2 PI4K2B PIGP PIH1D2 PIN4 PIWIL4 PJA1 PJVK PKD1L2 PKD2L1 PKHD1 PKM PKN1 PKP1 PLA2G4D PLAGL2 PLCE1 PLCG2 PLCL2 PLEC PLEK PLEKHA5 PLEKHA7 PLEKHA8 PLEKHG1 PLEKHG3 PLEKHG7 PLEKHO2 PLGRKT PLPPR1 PLPPR2 PLS3 PM20D2 PMFBP1 PMS2 PNLIPRP3 PNPLA8 POF1B POFUT1 POGK POGLUT1 POLN POLQ POLR3B POM121C POMK POMT1 POP1 POP4 POPDC3 POTED POU2F3 POU3F4 PPARA PPIC PPID PPIP5K2 PPL PPP1R12B PPP1R15B PPP1R9A PPP2R1B PPP3CC PPRC1 PRAMEF10 PRAMEF12 PRAMEF2 PRB1 PRDM1 PRDM15 PRDM5 PRELID2 PRELP PRG4 PRKD3 PRKRA PRM2 PRMT3 PRODH2 PRPSAP2 PRRC2A PRRG4 PRSS1 PRSS16 PRSS3 PRSS38 PRTG PSD2 PSD3 PSG1 PSG3 PSG7 PSG8 PSMB6 PSMC6 PSMD1 PSPH PSRC1 PTCH2 PTCHD3 PTGFR PTGR3 PTGS2 PTPN12 PTPN14 PWP1 RAB23 RAB40A RAB40B RABEP1 RAD17 RAD18 RAD51AP2 RAD51B RAD52 RADX RAET1E RAF1 RAG1 RAG2 RAI2 RALGAPB RAPGEF2 RAPGEF6 RARS2 RASSF6 RASSF8 RBBP8 RBM19 RBM43 RBM6 RBMX RBP5 RCOR2 RDH8 RELN RETNLB REV3L REXO4 RFXANK RGS13 RGS3 RHBG RIBC2 RICTOR RIF1 RIOK1 RIOK2 RIOX2 RIPPLY2 RITA1 RLF RLN2 RNF123 RNF144B RNF157 RNF20 RNF213 RNF220 RORA RP1 RP1L1 RPL10 RPL8 RPP40 RPS6KA2 RPS6KA6 RPTN RRH RRM2 RRP15 RSF1 RSPH1 RTCA RTEL1 RTL3 RTL4 RTL8A RTN4 RTP4 RUFY2 SACK1D SACS SAGE1 SAMD9 SATL1 SAXO1 SCFD2 SCG3 SCML1 SCN10A SCN1A SCRN2 SCRN3 SCUBE3 SCYL1 SDCCAG8 SDK1 SEC14L4 SEC22A SEC23B SEC23IP SEC24C SEC31A SEL1L SEL1L2 SELP SEMA4A SEMA4C SEMA4D SEMA5A SEPTIN1 SEPTIN10 SEPTIN4 SERINC1 SERPINA12 SERTAD4 SETBP1 SETX SEZ6L SF3A3 SF3B3 SFI1 SFTPA2 SFXN5 SGIP1 SGK1 SGK2 SH2D3C SH3RF2 SHC4 SHOC1 SHPRH SHROOM3 SHROOM4 SHTN1 SIDT1 SIGLEC1 SIGLEC12 SIGLEC6 SIM2 SIPA1L1 SIPA1L3 SIRPA SIRPB2 SIRT3 SIRT5 SKA3 SKAP2 SLAMF6 SLAMF7 SLC11A1 SLC12A5 SLC13A4 SLC15A1 SLC17A9 SLC22A1 SLC22A10 SLC23A1 SLC24A3 SLC25A24 SLC25A43 SLC25A5 SLC26A3 SLC26A4 SLC26A7 SLC27A5 SLC2A11 SLC35B2 SLC36A4 SLC37A3 SLC38A2 SLC39A8 SLC3A1 SLC41A3 SLC44A5 SLC45A2 SLC45A3 SLC4A4 SLC4A7 SLC5A1 SLC5A11 SLC5A6 SLC5A9 SLC67A2 SLC6A1 SLC6A15 SLC7A11 SLC7A13 SLC8A2 SLC9A4 SLC9C1 SLC9C2 SLCO4C1 SLF2 SLFN11 SLIT1 SLIT2 SLITRK3 SLMAP SLX4IP SMC1B SMC3 SMG6 SMIM11 SMO SMR3B SNRNP200 SNRNP48 SNTN SNX19 SNX30 SOFU1 SON SORBS1 SP110 SPACA3 SPAG17 SPAG5 SPAG8 SPAM1 SPANXN3 SPATA13 SPATA17 SPATA20 SPATA31E1 SPATA31G1 SPATA9 SPEF2 SPEN SPG11 SPPL3 SPTA1 SPTB SPTLC3 SRCAP SRFBP1 SRGAP1 SRPX SSC4D SSTR1 SSX5 ST13 ST18 ST7L STAG1 STARD6 STARD8 STAT2 STAT3 STIMATE-MUSTN1 STING1 STK36 STK39 STK4 STON1-GTF2A1L STRN STX18 STXBP3 SULT6B1 SUPT6H SUSD2 SV2B SVIL SYCP1 SYCP2 SYNDIG1 SYNE1 SYNE2 SYNGAP1 SYTL2 SYTL4 TAB3 TAF11 TAF1A TAF6L TAF7L TAL2 TAP2 TARS1 TARS3 TAS1R1 TAS1R2 TAS2R1 TAS2R14 TAS2R19 TAS2R31 TAS2R42 TAS2R43 TAS2R8 TASOR2 TBC1D26 TBC1D31 TBC1D32 TBC1D4 TBC1D9B TBPL2 TBX19 TBX22 TCP11L2 TCTN2 TDG TDRD5 TDRKH TEKT1 TENT2 TENT5B TENT5C TENT5D TERF2 TEX11 TEX26 TEX29 TEX44 TF TFAP2E TFB2M TFEC TG TGM1 TGM4 TGS1 THOC5 TIGD4 TIGD6 TIMM44 TIMMDC1 TIPIN TJP2 TLE4 TLN1 TLR1 TLR10 TLR7 TLR8 TM4SF19 TM4SF20 TMC7 TMC8 TMCO6 TMED3 TMEM106A TMEM106C TMEM123 TMEM131L TMEM132B TMEM167A TMEM168 TMEM176B TMEM202 TMEM222 TMEM270 TMEM37 TMEM41B TMEM50A TMEM79 TMIGD2 TMPO TMPRSS11E TMPRSS15 TMPRSS3 TNFAIP6 TNFRSF10A TNFRSF10D TNFRSF1B TNFSF8 TNK2 TNRC6A TNS1 TOMM70 TOR1AIP1 TOX TP53BP1 TPGS2 TPMT TPR TPTE TRAF1 TRAPPC10 TRAPPC11 TRIM4 TRIM44 TRIM48 TRIM5 TRIM68 TRIOBP TRMT1 TRPC4 TRPM1 TRPM2 TRPV4 TSACC TSBP1 TSC2 TSC22D1 TSEN54 TSLIG3A TSNAXIP1 TSPAN15 TTBK2 TTC13 TTC21A TTC3 TTF1 TTI1 TTLL1 TTLL7 TTN TUBA3C TULP2 TXNDC16 TYK2 TYW2 UBAP2L UBE2NL UBQLNL UBR1 UBR2 UCP2 UFSP2 UGT1A8 UGT2B10 UGT2B11 UGT2B15 UIMC1 ULK4 UMODL1 UNC13B UNC45B UNC5C UQCRC2 UQCRH UQCRHL USH2A USP20 USP21 USP26 USP28 USP31 USP34 USP38 USP47 USP49 USP51 USP6 USPL1 UTP11 UTP20 VARS1 VBP1 VCF2 VCX2 VEZF1 VNN1 VPS13A VPS13B VPS13D VPS39 VWA3B WASHC4 WDHD1 WDR13 WDR36 WDR37 WDR38 WDR41 WDR44 WDR62 WDR83 WDR88 WNK4 WNT8A WRN WSCD1 WTAP WWC1 WWOX WWTR1 XDH XG XIAP XIRP1 XIRP2 XKR3 XPO4 XRCC2 XRN1 YKT6 YY1AP1 ZBTB49 ZBTB8A ZC3H15 ZC3H18 ZC3H3 ZCCHC14 ZCRB1 ZCWPW2 ZFP57 ZFTRAF1 ZFYVE26 ZMAT1 ZMPSTE24 ZMYM4 ZMYND12 ZNF101 ZNF106 ZNF107 ZNF142 ZNF180 ZNF207 ZNF221 ZNF224 ZNF233 ZNF254 ZNF266 ZNF285 ZNF302 ZNF317 ZNF335 ZNF337 ZNF33A ZNF354A ZNF358 ZNF366 ZNF398 ZNF41 ZNF416 ZNF425 ZNF429 ZNF43 ZNF442 ZNF443 ZNF461 ZNF468 ZNF474 ZNF479 ZNF480 ZNF485 ZNF486 ZNF510 ZNF518B ZNF527 ZNF554 ZNF556 ZNF57 ZNF570 ZNF577 ZNF585A ZNF594 ZNF595 ZNF608 ZNF613 ZNF614 ZNF626 ZNF644 ZNF646 ZNF648 ZNF664 ZNF665 ZNF7 ZNF705G ZNF717 ZNF718 ZNF735 ZNF761 ZNF763 ZNF77 ZNF782 ZNF789 ZNF8 ZNF804A ZNF804B ZNF81 ZNF844 ZNF845 ZNF880 ZNF91 ZNF93 ZNHIT6 ZP3 ZPLD1 ZWILCH
